Gene lists read by software from the paper's tables and supplementary files (Rummagene). Names were converted to human gene symbols, whatever the organism studied; row order is not kept.

Genes (5): RUNX2, LRP6, GAPDH, BGLAP, LEF1
Column: 12903_2023_Article_3026.nxml--Name
Caption: (OCN), type I collagen (COL-I), low-density lipoprotein receptor-related protein-6 (LRP6), β-catenin, and lymphoid enhancer factor-**1**  Primer sequences of each geneGAPDHRUNX2ALPOCNLRP6β-cateninLEF1

Paper: PMC10225102
